Paper: PMC10875711
Gene lists read by software from the paper's tables and supplementary files (Rummagene). Names were converted to human gene symbols, whatever the organism studied; row order is not kept.

Column: CTM2-14-e1586-s001.docx-0-Gene
Genes (295): ABCA3, ABCB6, ACSL5, ACTB, ADAR, ALOX15B, AMBRA1, AMIGO2, ANPEP, ANXA5, AOC3, AP3S2, APBB1IP, ARHGAP25, ARHGEF2, ARX, ASPA, ATF4, ATG4A, ATG7, ATM, ATP6V0D1, BAG5, BAK1, BCL10, BMAL1, BMP8B, BNIP3, BNIP3L, BTBD10, CALCOCO2, CASP1, CBS, CCL2, CCL4, CCL5, CCL8, CCN2, CCR4, CCR5, CD79A, CDK3, CDK6, CEBPA, CEP15, CGREF1, CKLF, CKMT2, CLEC5A, CLTC, CLTCL1, CMTM1, COCH, COL13A1, COL22A1, COL5A2, CORO6, CORT, CPA6, CPAP, CPE, CRIP1, CRYBA1, CSNK2B, CSTF2, CTNNBIP1, CXCL11, CXCL13, CXCL9, CXCR3, DAPK1, DCN, DDAH2, DKK1, DLG4, DLX1, DLX2, DNAI1, DNM1L, DPP4, EEF1B2, EFNA1, EGFR, EGLN1, EHMT2, EIF4A1, EIF4G2, EN1, EPHX2, EVI2B, EVX1, EXOSC5, EYA2, FAM81A, FAS, FATE1, FAXC, FBXL5, FCGR2B, FDPS, FGFRL1, FHIT, FLNA, FOLR2, FPR1, FTO, FUCA1, FYB2, G6PD, GAGE1, GAL, GALNT14, GBP1, GBP2, GCG, GFAP, GLB1, GPI, GRID2, HIBCH, HILPDA, HMOX1, HSPB1, HUWE1, IER3, IFI44, IGF2BP1, IGF2BP2, IL13RA2, IL22, IL7, INSM2, INTS6L, ISLR, ITGA3, ITGB5, JAG2, KCNJ15, KIF25, LAMA3, LANCL3, LGALS1, LOXL1, LRP1, LURAP1L, LY86, MAF, MAFF, MAGEA3, MAP3K5, MAPK1, MATN3, MCAM, MEST, MLH1, MMD, MPG, MPP7, MRTFA, MRTFB, MT1A, MT1G, MTDH, MTNR1B, MUC1, MYC, MYCT1, MYL1, MYO6, MYOM2, NUBP1, NXT2, OGA, OGT, OPTN, P4HA1, PDE1B, PDE4C, PDK1, PDK2, PEBP1, PEF1, PGD, PGM1, PGM3, PHB1, PIEZO2, PLCD3, PLD3, PLEKHF1, PLEKHG1, PML, PNPO, PPARG, PPP3CB, PREB, PRKACB, PSMC4, PSMD10, PTGIS, PTPN1, PYY, RAB33B, RAD23A, RAI14, RAMP1, RBM34, REM1, RFX3, RHBDL2, RNASE6, RNF34, RP2, RPL10, RPL11, RPL12, RPL13A, RPL21, RPL34, RPL35A, RPL36, RPL37A, RPS12, RPS23, RPS24, RPS27A, RPS28, RPS3, RPS8, RPS9, RPUSD1, S100A13, S100A3, S1PR4, SAA1, SAXO2, SCARA5, SCN1A, SDC3, SELPLG, SEMA3E, SERPINE2, SGCG, SLC16A3, SLC24A4, SLC38A5, SLC39A8, SLC45A4, SLC5A3, SLX9, SOCS1, SSTR1, ST3GAL4, STC2, STUB1, TAC4, TCEA3, TERT, TGFB2, TGFBR1, TIAL1, TLR8, TMEM125, TMEM243, TMPRSS6, TNFRSF11B, TNFRSF1A, TNFRSF21, TPM1, TRAM2, TRAP1, TRH, TRIM32, TRIM8, TRIP6, TSPYL2, TUBA1A, TUBB, UAP1, UBE2L3, UGT3A2, UHRF2, UNC5B, USP10, USP11, VEGFA, WDR53, WIPI1, WNT5A, WTAP, YRDC, ZC3HAV1, ZDHHC23, ZFP90, ZYX
